Paper: PMC5637328
Gene lists read by software from the paper's tables and supplementary files (Rummagene). Names were converted to human gene symbols, whatever the organism studied; row order is not kept.

Column: 12864_2017_4148_MOESM1_ESM.docx-0-Symbol
Caption: LLH, expressed as mean SGR (%/day) ± SD, was −0.89a ± 0.54, 2.54c ± 0.2**1**  OXPHOS-related genes analysed in microarrays. (DOCX 151 kb)
Genes (116): NDUFB2, SDHAF4, NDUFB7, COX7B, COX6B1, NDUFB5, COA5, COA7, ATP5F1B, COA6, ATP5F1D, NDUFB1, COXFA4L2, ATP5MC1, UQCRH, NDUFV1, ATP5PO, COX4I2, ETFBKMT, NDUFB3, NDUFS4, ATP5PB, NDUFB8, NDUFV3, COA4, COX17, NDUFAF3, SDHAF1, COQ4, NDUFB11, MT-ND1, COX15, COQ9, NDUFA8, NDUFA10, CYC1, NDUFA6, SCO1, MT-ND2, COX18, SDHC, COX7C, COX7A2, COA3, NDUFS8, ATPAF2, DMAC2L, UQCRC1, ETFB, NDUFA7, MT-CYB, UQCR10, SDHAF2, COX7A2L, NDUFS7, NDUFAF2, NDUFA11, SDHA, CYCS, ETFA, NDUFC2, NDUFA12, MT-ND5, MT-ND4, SDHD, ATP5PF, UQCRB, ATP5MC3, NDUFS1, NDUFC1, UQCRQ, ATP5F1E, ATPAF1, COX14, COX6A2, COQ7, COX4I1, UQCRFS1, HCCS, COX6A1, SURF1, ATP5IF1, NDUFB10, UQCRC2, NDUFV2, SLC25A5, COX19, TIMM21, ETFDH, NDUFS2, NDUFS3, COQ6, UQCC1, SLC25A6, ATP5PD, COX20, UQCC3, SLC25A4, NDUFA1, ATP5MF, COX8A, NDUFA2, MT-CO1, NDUFB4, NDUFS6, NDUFAB1, NDUFB6, NDUFA3, ATP5F1A, COA1, SDHB, NDUFB9, ATP5F1C, NDUFA9, UQCC2, ATP5MG

Column: 12864_2017_4148_MOESM2_ESM.docx-0-Gene_symbol
Caption: diets differing in macronutrient composition. To this end, three groups of fish were fed **2**  Differentially expressed genes with and adjusted P value <0.05 in the liver of starved Sparus aurata versus at least one group of fed fish (diets HLL, MHL and LLH). (DOCX 128 kb)
Genes (48): COQ9, ETFBKMT, COX17, UQCRC1, NDUFAB1, ETFA, COX18, NDUFS2, ATP5F1A, NDUFB11, COX6A2, UQCRH, COX4I2, COX7B, COX6B1, SURF1, MT-CO1, SDHAF2, COX7A2, COA7, ATPAF1, NDUFS1, NDUFB1, UQCC3, ATP5IF1, CYCS, COA5, NDUFB8, COX6A1, NDUFA10, ATP5MC3, NDUFA12, ATP5PO, COX4I1, ETFB, UQCRFS1, DMAC2L, NDUFA7, SLC25A6, ATP5MC1, SLC25A5, NDUFB9, NDUFB5, ATP5PD, SDHA, COXFA4L2, SDHD, NDUFA11

Column: 12864_2017_4148_MOESM3_ESM.docx-0-Gene_symbol
Caption: diets differing in macronutrient composition. To this end, three groups of fish were fed 2**3**  Differentially expressed genes with and adjusted P value <0.05 in the skeletal muscle of starved Sparus aurata versus at least one group of fed fish (diets HLL, MHL and LLH). (DOCX 136 kb)
Genes (67): COXFA4L2, NDUFV3, NDUFA9, TIMM21, MT-CO1, CYC1, HCCS, SLC25A6, NDUFS7, UQCC3, NDUFA8, ATPAF2, COX20, ATP5MC1, NDUFA3, SDHD, COX17, COX7C, ATP5MF, COA6, UQCRC2, COX14, MT-ND1, ATP5IF1, MT-CYB, NDUFA11, NDUFV2, ATP5MC3, UQCC1, COX6B1, COX18, UQCRFS1, MT-ND5, SCO1, NDUFA12, COX8A, SDHAF4, COX7B, NDUFA1, NDUFA2, COA5, COX6A1, SURF1, CYCS, COQ6, SLC25A4, COQ4, ETFB, MT-ND4, SDHC, NDUFAF3, UQCRC1, NDUFB8, ATP5F1A, NDUFB10, UQCC2, NDUFS1, NDUFAB1, COQ7, COQ9, NDUFB5, NDUFA10, SDHAF2, SLC25A5, NDUFB1, NDUFB11, MT-ND2
